Paper: PMC6930168
Gene lists read by software from the paper's tables and supplementary files (Rummagene). Names were converted to human gene symbols, whatever the organism studied; row order is not kept.

Column: fimmu-10-02878.nxml--Gene
Caption: and each was performed in triplicate. The primers used for qRT-PCR are listed in **Table 1**  Gene-specific primers used for quantitative real-time PCR in this studyIFNARMX1TRIM25CXCL9STAT1MyD88LGP2RIG-ICCL19MDA5TNFαIgMIgTIgDpIgRC1SC3CATH1CATH2HPToll5SIL1βIL8EF-1αIHNVβ-actin18S rRNA
Genes (14): C1S, C3, CCL19, CXCL8, CXCL9, DHX58, HP, IFIH1, IFNAR1, LOC102723407, MX1, RIGI, STAT1, TRIM25
